Paper: PMC7692499 (part 11 of 14)
Gene lists read by software from the paper's tables and supplementary files (Rummagene). Names were converted to human gene symbols, whatever the organism studied; row order is not kept.

Column: 41598_2020_77777_MOESM1_ESM.xlsx-Supplementary_Table_3-Unnamed_718
Caption: The 20**1**  Supplementary tables
Genes (33): TP53, BCL2L2, DBT, BUB3, IGFBP2, EVI5, GUCY1A1, NDUFB8, RBL1, TYMS, UROS, GCNT2, ABCB9, SF3A3, MRTO4, B4GALT2, NEGR1, VASP, ABI1, SLC25A28, TMEM97, CCR1, PLAT, CAPZB, DOCK9, IDI1, ABCD3, SRXN1, RICTOR, ITPK1, ETHE1, TYRO3, DLG4

Column: 41598_2020_77777_MOESM1_ESM.xlsx-Supplementary_Table_3-Unnamed_719
Caption: The 20**1**  Supplementary tables
Genes (28): H2AX, DLG4, CLP1, HS3ST1, PSMB2, CYCS, BCL10, HEY1, ATP6V1H, SRXN1, HR, ELOA, FSTL1, CCR1, NUMA1, SMC4, E2F7, KIF5C, SLC25A28, CAPZB, MRTO4, VASP, GABBR1, RIT1, RER1, DTNB, PPP1R8, WASF2

Column: 41598_2020_77777_MOESM1_ESM.xlsx-Supplementary_Table_3-Unnamed_720
Caption: The 20**1**  Supplementary tables
Genes (38): HS3ST1, KIF1B, MRTO4, CCR1, CDC6, B4GALT2, DOCK9, PES1, TYMS, EZH1, DOP1A, RIPK2, L1CAM, ABI1, CDKAL1, HMMR, PPP1R8, RICTOR, SF3A3, BUB3, NCOA7, SLC25A28, XRCC2, ABCD3, KCNIP2, POLQ, HKDC1, HK2, ETHE1, HR, SERTAD3, MOV10, WDR37, CYCS, PSMB2, SPRY4, NDUFB8, DBT

Column: 41598_2020_77777_MOESM1_ESM.xlsx-Supplementary_Table_3-Unnamed_721
Caption: The 20**1**  Supplementary tables
Genes (33): E2F7, EVI5, GNAI3, RICTOR, SMOC1, CCR1, HDAC5, PEF1, PPP1R8, SPRY4, PCNA, DLG5, VASP, NUMA1, HR, ATP6V1H, NFYC, SMC4, ATRX, PES1, BCL10, ABCD3, GOT1, SLC25A28, KCNIP2, DOCK9, RABEP1, ID4, TMEM97, HDAC1, NLGN2, ITPK1, ATP6V1E1

Column: 41598_2020_77777_MOESM1_ESM.xlsx-Supplementary_Table_3-Unnamed_722
Caption: The 20**1**  Supplementary tables
Genes (38): HR, ELOA, MRTO4, VASP, ID4, DST, CYCS, ATP6V1H, KCNIP2, CLP1, HDAC1, SPRY4, ATP6V1E1, CCNB2, F2RL1, LCAT, GOT1, SRXN1, RBL1, SLC25A28, CDCA2, CAPZB, ABCD3, DTNB, BCL2L2, RICTOR, PCLAF, E2F7, ARHGDIG, RAD54L, AAAS, ATP6V0A1, DLG5, NLGN2, TSPO, UBE2I, SF3A3, BUB3

Column: 41598_2020_77777_MOESM1_ESM.xlsx-Supplementary_Table_3-Unnamed_723
Caption: The 20**1**  Supplementary tables
Genes (53): PPP1R8, ARHGDIG, PCLAF, ITPK1, HDAC1, ABI1, DLG4, EXO1, CCR1, RIT1, CYBB, LCAT, NDUFB8, WDR37, GOT1, IGFBP2, CCNE1, MAPK8IP2, RIPK2, POLR1D, TLX1, TP53, NUMA1, FSTL1, NOTCH2, UROS, CDCA2, DST, VASP, RER1, ABCB9, TMEM97, MDK, TYRO3, PLK1, CCNB2, XRCC2, YWHAB, SHC3, CDC25C, B4GALT2, DOCK9, BCL2L2, HDAC5, MOV10, RICTOR, PES1, PCNA, PLAT, L1CAM, MRTO4, ATRX, SGMS1

Column: 41598_2020_77777_MOESM1_ESM.xlsx-Supplementary_Table_3-Unnamed_724
Caption: The 20**1**  Supplementary tables
Genes (33): NCOA7, AAAS, CYCS, F2RL1, SLC25A28, STAM, ABI1, KCNIP2, BMP2, MRTO4, HS3ST1, ELOA, VASP, TMEM97, ID4, NUMA1, BCL2L2, TSPO, SHC3, NEGR1, MAPK8IP2, EPB41, CCR1, GABBR1, TYMS, XRCC2, DOCK9, BUB3, DLG4, AKR1A1, ABCD3, DBT, SPRY4

Column: 41598_2020_77777_MOESM1_ESM.xlsx-Supplementary_Table_3-Unnamed_725
Caption: The 20**1**  Supplementary tables
Genes (38): NDUFB8, AURKA, CCR1, E2F7, MAPK8IP2, PES1, PLAT, ABCD3, CDCA2, POLQ, NFYC, ATP6V1H, SLC25A28, MRTO4, AAAS, NEGR1, SGMS1, AKR1A1, GOT1, KIF1B, WASF2, H2AX, RABEP1, CHI3L1, RICTOR, TMEM97, NCOA7, UBE2I, TYRO3, NLGN2, RAD54L, DTL, XRCC2, ATP6V0A1, PCLAF, SF3A3, PSENEN, HKDC1

Column: 41598_2020_77777_MOESM1_ESM.xlsx-Supplementary_Table_3-Unnamed_726
Caption: The 20**1**  Supplementary tables
Genes (38): PES1, ABI1, CYCS, TUBGCP2, DOP1A, RICTOR, PTPN6, BUB3, DNAJC12, CDKAL1, ABCD3, AAAS, TMEM97, ITPK1, YWHAB, RAD54L, PLAT, NOTCH2, CHI3L1, CDCA2, RRM2, WASF2, VASP, TYMS, DST, FSTL1, KCNIP2, TGFB1, GOT1, TYRO3, SERTAD3, MOV10, NUMA1, RBL1, HKDC1, KIF3C, ATP6V1E1, BCL10

Column: 41598_2020_77777_MOESM1_ESM.xlsx-Supplementary_Table_3-Unnamed_727
Caption: The 20**1**  Supplementary tables
Genes (38): SRXN1, F2RL1, SPRY4, DST, NLGN2, RAD54L, CYCS, MTF2, AAAS, TSPO, MDH1, VASP, XRCC2, NCSTN, RICTOR, SF3A3, ATP6V1E1, CAPZB, TP53, DBT, BUB3, ARHGDIG, NEGR1, AURKA, KCNIP2, DNAJC12, TLE3, DLG5, EVI5, RER1, KIF5C, FSTL1, HR, POLR1D, UBE2I, CYBB, PEF1, E2F7

Column: 41598_2020_77777_MOESM1_ESM.xlsx-Supplementary_Table_3-Unnamed_728
Caption: The 20**1**  Supplementary tables
Genes (48): PLAT, NDUFB8, TP53, COL3A1, SHC3, CAPZB, HKDC1, PES1, F2RL1, NUMA1, RAD54L, AKR1A1, MRTO4, ABCB9, GABBR1, TLE3, ELOA, TUBGCP2, DLG5, NLGN2, POSTN, DLG4, ABI1, SNAP91, EVI5, PTPN6, WDR37, ATRX, CDCA2, MTF2, HS3ST1, NEGR1, CDKAL1, RBP1, CCR1, IDI1, NCOA7, VASP, BUB3, AAAS, TMEM97, GOT1, L1CAM, TOP2A, GNAI3, RBL1, HR, PPP1R8

Column: 41598_2020_77777_MOESM1_ESM.xlsx-Supplementary_Table_3-Unnamed_729
Caption: The 20**1**  Supplementary tables
Genes (28): ABI1, TYMS, PLAT, TP53, RAD54L, ATP6V1E1, FSTL1, CYCS, PES1, CDCA2, GABBR1, PTTG1, NLGN2, ITPK1, GCNT2, RICTOR, MRTO4, DBT, TLE3, DLG4, PSMB2, ATP6V1H, HDAC1, VASP, TMEM97, ABCD3, HR, MOV10

Column: 41598_2020_77777_MOESM1_ESM.xlsx-Supplementary_Table_3-Unnamed_730
Caption: The 20**1**  Supplementary tables
Genes (33): SHC3, BCL10, NLGN2, TP53, BUB3, ABI1, SDC1, KCNIP2, PPP1R8, ATRX, GOT1, DLG4, ATP6V0A1, CYBB, STAM, F2RL1, TGFB1, ARHGDIG, IGFBP2, UBE2I, ASPM, IDI1, MOV10, TMEM97, NDUFB8, VASP, BCL2L2, NUMA1, HR, PES1, MRTO4, SF3A3, POLR1D

Column: 41598_2020_77777_MOESM1_ESM.xlsx-Supplementary_Table_3-Unnamed_731
Caption: The 20**1**  Supplementary tables
Genes (48): ITPK1, B4GALT2, DST, TRIB1, XRCC2, CDCA2, SERTAD3, ABI1, CHEK1, BUB3, ATP6V1H, GCNT2, NOTCH2, ELOA, TGFB1, RBL1, HKDC1, CDKAL1, DOP1A, TLX1, SPRY4, SLC25A28, F2RL1, PCLAF, SHC3, PLK1, NDUFB8, ABCB9, GPR132, MTF2, YWHAB, POSTN, KIF5C, SF3A3, VASP, MRTO4, GABBR1, ID4, TUBGCP2, SRXN1, DOCK9, DLG4, FSTL1, NEGR1, AURKA, ATRX, POLQ, H2AX

Column: 41598_2020_77777_MOESM1_ESM.xlsx-Supplementary_Table_3-Unnamed_732
Caption: The 20**1**  Supplementary tables
Genes (43): ELOA, UBE2I, CHI3L1, PCNA, ETHE1, GNAI3, KCNIP2, NCSTN, PTPN6, FSTL1, BCL10, TSPO, DLG5, CYCS, NOTCH2, HDAC5, ATRX, DTL, SF3A3, ABCD3, SLC25A28, HR, XRCC2, RICTOR, SNAP91, RER1, MRTO4, POLQ, CXCR4, RABEP1, HK2, DLG4, CCNB2, CLP1, AAAS, PPP1R8, SPRY4, NCOA7, AKR1A1, CDCA2, GOT1, DBT, BUB3

Column: 41598_2020_77777_MOESM1_ESM.xlsx-Supplementary_Table_3-Unnamed_733
Caption: The 20**1**  Supplementary tables
Genes (33): GUCY1A1, HDAC1, CYCS, CCR1, RAD54L, L1CAM, ATP6V1E1, ABI1, DLG4, DLG5, HK2, RIPK2, TP53, DTNB, RICTOR, KCNIP2, CCNB2, ABCD3, F2RL1, CDCA2, FSTL1, ELOA, FGF13, B4GALT2, PES1, DBT, HR, MRTO4, ITPK1, HEY1, HS3ST1, GNAI3, SRXN1

Column: 41598_2020_77777_MOESM1_ESM.xlsx-Supplementary_Table_3-Unnamed_734
Caption: The 20**1**  Supplementary tables
Genes (43): ATP6V1E1, FSTL1, GOT1, RIPK2, STAM, RAD54L, CCNB2, MTF2, BCL10, TGFB1, MOV10, ITPK1, IGFBP2, SERTAD3, TLE3, TYRO3, BUB3, NLGN2, DLG4, CCR1, B4GALT2, CDCA2, SNAP91, ABCD3, NCSTN, HS3ST1, GNAI3, PES1, BCL2L2, DBT, TMEM97, FGF13, PEF1, RER1, UROS, RIT1, ATP6V1H, PSMB2, AURKB, NDUFB8, LCAT, NUMA1, GABBR1

Column: 41598_2020_77777_MOESM1_ESM.xlsx-Supplementary_Table_3-Unnamed_735
Caption: The 20**1**  Supplementary tables
Genes (38): MRTO4, GABBR1, NCOA7, ABCD3, TYMS, VASP, CAPZB, BUB3, ABI1, PES1, RABEP1, DBT, STAM, DOCK9, CHI3L1, SERTAD3, PSMB2, HK2, SERBP1, ATP6V1E1, SGMS1, IGFBP2, YWHAB, DLG4, DAP, CYCS, TP53, EPB41, CCR1, HMMR, DLG5, NCSTN, RAD54L, KIF1B, PLAT, KCNIP2, TUBGCP2, CDCA2

Column: 41598_2020_77777_MOESM1_ESM.xlsx-Supplementary_Table_3-Unnamed_736
Caption: The 20**1**  Supplementary tables
Genes (43): ATRX, HKDC1, SGMS1, GNAI3, MOV10, RIPK2, TLX1, RABEP1, CDCA2, POLQ, UBE2I, ITPK1, BUB3, TSPO, RBL1, CCNB2, XRCC2, NUMA1, ARHGDIG, HS3ST1, BCL2L2, IGFBP2, ABCB9, PLAT, GCNT2, AAAS, DOP1A, DBT, NLGN2, L1CAM, CHEK1, PSMB2, TMEM97, CYBB, ATP6V1E1, HR, SF3A3, CCR1, DTL, SMC4, RIT1, HDAC1, TGFB1

Column: 41598_2020_77777_MOESM1_ESM.xlsx-Supplementary_Table_3-Unnamed_737
Caption: The 20**1**  Supplementary tables
Genes (28): ID4, ABI1, FSTL1, NCOA7, AAAS, RABEP1, ITPK1, SPRY4, SF3A3, SRXN1, RAD54L, ARHGDIG, NUMA1, ABCD3, DLG4, CYCS, DLG5, HR, ATP6V1E1, GABBR1, RICTOR, SHC3, TMEM97, MRTO4, SLC25A28, RER1, WDR37, STAM

Column: 41598_2020_77777_MOESM1_ESM.xlsx-Supplementary_Table_3-Unnamed_738
Caption: The 20**1**  Supplementary tables
Genes (28): NUMA1, FSTL1, PLAT, KCNIP2, IGFBP2, XRCC2, RAD54L, GOT1, BUB3, UBE2I, VASP, SF3A3, E2F7, ATRX, ARHGDIG, ABCD3, EVI5, CDCA2, TLE3, HR, RER1, RICTOR, GNAI3, YWHAB, STAM, DBT, DLG4, DLG5

Column: 41598_2020_77777_MOESM1_ESM.xlsx-Supplementary_Table_3-Unnamed_739
Caption: The 20**1**  Supplementary tables
Genes (33): SERTAD3, HKDC1, CDCA2, FGF13, MDK, NCSTN, TMEM97, DST, PES1, PLK1, SLC25A28, TP53, RABEP1, CYBB, PEF1, KCNIP2, SRXN1, DOCK9, L1CAM, DTL, ABCD3, ID4, CYCS, ETHE1, PLAT, VASP, EVI5, ARHGDIG, TSPO, GNAI3, NOTCH2, DBT, XRCC2

Column: 41598_2020_77777_MOESM1_ESM.xlsx-Supplementary_Table_3-Unnamed_740
Caption: The 20**1**  Supplementary tables
Genes (43): PSMB2, MAPK8IP2, PCLAF, DTNB, TYMS, IGFBP2, CDCA2, FGF13, SHC3, CDKAL1, HR, TUBB, DBT, BUB3, MOV10, ETHE1, AKR1A1, B4GALT2, ID4, RAD54L, ITPK1, DOCK9, H2AX, MRTO4, EPB41, YWHAB, PTPN6, GOT1, BMP2, UROS, TP53, TMEM97, ABCD3, HDAC5, NCSTN, NFYC, TGFB1, PES1, PTTG1, HKDC1, ARHGDIG, RABEP1, CDK4

Column: 41598_2020_77777_MOESM1_ESM.xlsx-Supplementary_Table_3-Unnamed_741
Caption: The 20**1**  Supplementary tables
Genes (28): GOT1, ATP6V1E1, FGF13, MTF2, SLC25A28, TMEM97, POLR1D, ABI1, SGMS1, NUMA1, TLX1, PPP1R8, PES1, PCNA, DBT, UROS, RABEP1, CCR1, CCNB2, KCNIP2, SF3A3, ITPK1, TP53, CDCA2, ATRX, DTL, PSMB2, BCL2L2

Column: 41598_2020_77777_MOESM1_ESM.xlsx-Supplementary_Table_3-Unnamed_742
Caption: The 20**1**  Supplementary tables
Genes (43): GABBR1, ATRX, NCOA7, CHEK1, ARHGDIG, HS3ST1, AAAS, FSTL1, SMOC1, MRTO4, DTL, NUMA1, XRCC2, KCNIP2, DBT, TMEM97, HEY1, DST, DLG4, E2F7, TUBGCP2, SERTAD3, CYBB, CYCS, DOCK9, ID4, BUB3, MDK, VASP, ATP6V1E1, EPB41, AKR1A1, PPP1R8, TLX1, ABI1, POLR1D, PCLAF, RIPK2, TP53, SERBP1, GOT1, DTNB, MOV10

Column: 41598_2020_77777_MOESM1_ESM.xlsx-Supplementary_Table_3-Unnamed_743
Caption: The 20**1**  Supplementary tables
Genes (38): ATP6V1E1, B4GALT2, PLAT, RAD54L, RER1, MDK, NUMA1, DST, GOT1, HDAC1, SMOC1, SGMS1, WASF2, MRTO4, ATP6V1H, HR, CCNB2, LCAT, GNAI3, BUB3, ELOA, PES1, SLC25A28, POLQ, DOCK9, CHI3L1, GABBR1, DTNB, NLGN2, CAPZB, NCOA7, CCR1, ID4, PLK1, SRXN1, CDCA2, H2AX, MAPK8IP2

Column: 41598_2020_77777_MOESM1_ESM.xlsx-Supplementary_Table_3-Unnamed_744
Caption: The 20**1**  Supplementary tables
Genes (38): NLGN2, YWHAB, HDAC1, PEF1, SPRY4, CDCA2, CLP1, SLC25A28, ATP6V0A1, TMEM97, BCL2L2, ATP6V1H, BUB3, SERTAD3, H2AX, NOTCH2, KCNIP2, RBL1, VASP, FSTL1, NUMA1, NEGR1, ATP6V1E1, SF3A3, PCNA, CYBB, DOP1A, DOCK9, RAD54L, PES1, BCL10, CCR1, PSMB2, HR, XRCC2, ID4, HK2, E2F7

Column: 41598_2020_77777_MOESM1_ESM.xlsx-Supplementary_Table_3-Unnamed_745
Caption: The 20**1**  Supplementary tables
Genes (33): HEY1, BCL2L2, NCOA7, RAD54L, NEGR1, IGFBP2, PCLAF, RICTOR, NUMA1, HS3ST1, MOV10, KCNIP2, MRTO4, RBL1, EVI5, GABBR1, DLG5, VASP, PCNA, SF3A3, SRXN1, AAAS, TSPO, CYCS, PTPN6, DTNB, L1CAM, CHI3L1, GCNT2, BUB3, ABCD3, PES1, GNAI3

Column: 41598_2020_77777_MOESM1_ESM.xlsx-Supplementary_Table_3-Unnamed_746
Caption: The 20**1**  Supplementary tables
Genes (38): PCLAF, RAD54L, PSMB2, MTF2, TLE3, RBP1, GNAI3, ABCD3, RABEP1, CYCS, NCSTN, ABI1, DLG4, BUB3, STEAP3, HDAC1, SLC25A28, WDR37, FGF13, BCL2L2, E2F7, NCOA7, TMEM97, PES1, FSTL1, CDKAL1, GABBR1, PLAT, KIF3C, L1CAM, ATRX, ELOA, NUMA1, SPRY4, SERTAD3, ATP6V1E1, CDCA2, DOCK9

Column: 41598_2020_77777_MOESM1_ESM.xlsx-Supplementary_Table_3-Unnamed_747
Caption: The 20**1**  Supplementary tables
Genes (58): CDCA2, NUMA1, DLG4, ABCD3, SMOC1, LCAT, NEGR1, DOP1A, WASF2, DST, PTPN6, AAAS, TP53, CAPZB, WDR37, L1CAM, RICTOR, CYBB, HEY1, STAM, KCNIP2, RBL1, RBP1, ATP6V1H, AURKA, TSPO, HS3ST1, BCL2L2, XRCC2, DOCK9, RER1, GOT1, CDKAL1, MTF2, SHC3, SGMS1, TLE3, PCNA, UROS, VASP, MAPK9, KIF3C, RIT1, POLQ, FSTL1, CCNE1, HK2, ID4, SCP2, KIF5C, PCLAF, MDK, HKDC1, CLP1, ATP6V0A1, TUBGCP2, MRTO4, NOTCH2

Column: 41598_2020_77777_MOESM1_ESM.xlsx-Supplementary_Table_3-Unnamed_748
Caption: The 20**1**  Supplementary tables
Genes (48): MAPK8IP2, NLGN2, ELOA, EZH1, CLP1, DTL, GCNT2, IDI1, STAM, SERTAD3, GABBR1, DLG5, NUMA1, ITPK1, XRCC2, PTPN6, SF3A3, NDUFB8, UBE2I, GUCY1A1, IGFBP2, TMEM97, RIPK2, ABCB9, HDAC1, RAD54L, HEY1, BCL10, RER1, PPP1R8, DAP, MDK, BCL2L2, FSTL1, ABI1, WDR37, CHEK1, AKR1A1, CDKAL1, BUB3, YWHAB, PEF1, F2RL1, MDH1, SMC4, CYBB, ATP6V1H, KIF5C

Column: 41598_2020_77777_MOESM1_ESM.xlsx-Supplementary_Table_3-Unnamed_749
Caption: The 20**1**  Supplementary tables
Genes (48): ATRX, DOP1A, DST, PCNA, DLG4, ELOA, DBT, ATP6V1E1, POLR1D, NUMA1, XRCC2, RAD54L, AURKA, DOCK9, CYCS, HR, GOT1, NOTCH2, SLC25A28, AKR1A1, NDUFB8, F2RL1, GABBR1, BUB3, TYMS, TUBB, ARHGDIG, CDCA2, NEGR1, GNAI3, POLQ, UROS, PTPN6, ABCD3, ID4, HKDC1, WASF2, ITPK1, NCSTN, ATP6V0A1, NLGN2, H2AX, ETHE1, TOP2A, SHC3, CCNB2, PEF1, VASP

Column: 41598_2020_77777_MOESM1_ESM.xlsx-Supplementary_Table_3-Unnamed_750
Caption: The 20**1**  Supplementary tables
Genes (33): CDCA2, MRTO4, ARHGDIG, CHEK1, CAPZB, NUMA1, NEGR1, SGMS1, POLR1D, NOTCH2, KCNIP2, PES1, F2RL1, RBL1, WDR37, COL3A1, IGFBP2, CDC6, DTL, SF3A3, LCAT, HS3ST1, CYCS, TP53, B4GALT2, PLAT, SCP2, RAD54L, VASP, ID4, DOP1A, GOT1, CHI3L1

Column: 41598_2020_77777_MOESM1_ESM.xlsx-Supplementary_Table_3-Unnamed_751
Caption: The 20**1**  Supplementary tables
Genes (43): BUB3, DLG4, HDAC5, RIT1, PES1, TYMS, TP53, DTL, BCL10, NUMA1, NOTCH2, SMC4, MRTO4, PPP1R8, MAPK9, CDCA2, BCL2L2, GABBR1, RAD54L, HKDC1, RER1, GOT1, CYBB, IDI1, ASPM, SF3A3, TGFB1, CCR1, SMOC1, F2RL1, SPRY4, ATP6V1E1, NLGN2, CLP1, POLQ, ABI1, PCLAF, SERTAD3, SGMS1, ATP6V1H, L1CAM, TMEM97, TLE3

Column: 41598_2020_77777_MOESM1_ESM.xlsx-Supplementary_Table_3-Unnamed_752
Caption: The 20**1**  Supplementary tables
Genes (43): FSTL1, SRXN1, CDKAL1, GCNT2, PSMB2, HYCC2, MOV10, PPP1R8, TYRO3, ELOA, POLQ, B4GALT2, RBL1, DST, ABCD3, ARHGDIG, BCL2L2, TMEM97, TLX1, RRM2, MTF2, VASP, HDAC5, L1CAM, CCR1, GNAI3, IGFBP2, STAM, ETHE1, SLC25A28, CYBB, RBP1, HKDC1, NCOA7, FGF13, CDCA2, ABI1, SCP2, H2AX, EVI5, TP53, GOT1, PLAT

Column: 41598_2020_77777_MOESM1_ESM.xlsx-Supplementary_Table_3-Unnamed_753
Caption: The 20**1**  Supplementary tables
Genes (38): FGF13, KCNIP2, NOTCH2, HS3ST1, IGFBP2, PLAT, SCP2, ITPK1, ABCD3, NFYC, L1CAM, NEGR1, DLG4, TP53, B4GALT2, DLG5, GABBR1, GCNT2, TYRO3, MRTO4, HDAC1, DST, SHC3, EVI5, NCOA7, SMOC1, CDKAL1, PCLAF, TUBGCP2, NDUFB8, PABPC4, SLC25A28, CYCS, WASF2, POLR1D, SERTAD3, RICTOR, PCNA

Column: 41598_2020_77777_MOESM1_ESM.xlsx-Supplementary_Table_3-Unnamed_754
Caption: The 20**1**  Supplementary tables
Genes (33): TMEM97, WDR37, TUBGCP2, MRTO4, GNAI3, CCR1, GOT1, TYMS, IGFBP2, ABCD3, PSMB2, RIPK2, DOCK9, SGMS1, WASF2, RAD54L, DST, NDUFB8, RICTOR, GABBR1, ATP6V0A1, FGF13, CDCA2, BUB3, CYCS, PES1, FSTL1, DLG4, NCOA7, MDK, B4GALT2, ITPK1, HDAC1

Column: 41598_2020_77777_MOESM1_ESM.xlsx-Supplementary_Table_3-Unnamed_755
Caption: The 20**1**  Supplementary tables
Genes (43): POLR1D, PLAT, SGMS1, B4GALT2, TMEM97, MADD, PES1, L1CAM, PPP1R8, ABCD3, GOT1, HEY1, POLQ, RRM2, MDK, VASP, HKDC1, TP53, GNAI3, HK2, ATP6V1E1, NCOA7, ETHE1, DOCK9, SNAP91, TSPO, HR, MOV10, DOP1A, XRCC2, SMOC1, KIF1B, DTL, KCNIP2, YWHAB, AURKB, IDI1, SERTAD3, SLC25A28, CDC20, PTPN6, EZH1, ASPM

Column: 41598_2020_77777_MOESM1_ESM.xlsx-Supplementary_Table_3-Unnamed_756
Caption: The 20**1**  Supplementary tables
Genes (33): SERTAD3, PSMB2, PEF1, HEY1, ARHGDIG, GABBR1, DOP1A, MDK, FGF13, E2F7, DBT, TYRO3, CLP1, NUMA1, EPB41, CHEK1, FSTL1, CYBB, PCLAF, POLQ, BUB3, SERBP1, NCSTN, ATRX, VASP, ABI1, HS3ST1, CYCS, XRCC2, DLG4, ITPK1, UROS, NDUFB8

Column: 41598_2020_77777_MOESM1_ESM.xlsx-Supplementary_Table_3-Unnamed_757
Caption: The 20**1**  Supplementary tables
Genes (28): PPP1R8, L1CAM, B4GALT2, FSTL1, HS3ST1, DLG5, PLAT, MAPK9, BUB3, DLG4, TMEM97, ATP6V1E1, ID4, DTL, UBE2I, VASP, ITPK1, NUMA1, FGF13, RICTOR, GNAI3, DBT, NLGN2, RAD54L, CYBB, AURKB, GABBR1, TP53

Column: 41598_2020_77777_MOESM1_ESM.xlsx-Supplementary_Table_3-Unnamed_758
Caption: The 20**1**  Supplementary tables
Genes (43): ATP6V1E1, AURKA, RABEP1, TMEM97, CCNB2, ATP6V1H, DTNB, FGF13, MTF2, VASP, EPB41, NCSTN, TLX1, B4GALT2, ELOA, NUMA1, DBT, SMC4, GNAI3, NLGN2, GOT1, DTL, TYMS, RER1, BIRC5, AAAS, TUBGCP2, MRTO4, TGFB1, BCL10, GABRA3, SLC25A28, DLG4, H2AX, PSMB2, YWHAB, IGFBP2, CDCA2, PLAT, HR, HS3ST1, KIF1B, AURKB

Column: 41598_2020_77777_MOESM1_ESM.xlsx-Supplementary_Table_3-Unnamed_759
Caption: The 20**1**  Supplementary tables
Genes (53): PCLAF, HR, TGFB1, BCL2L2, NUMA1, RRM2, SCP2, DTNB, NFYC, CCR1, POLQ, HDAC1, F2RL1, WDR37, ID4, RICTOR, ARHGDIG, PABPC4, STAM, CYBB, HS3ST1, GPR132, UBE2I, GOT1, CDKAL1, LCAT, WASF2, KIF1B, PSENEN, POSTN, GCNT2, KIF5C, SHC3, YWHAB, PSMB2, RBL1, EVI5, CDK4, PLAT, BMP2, BUB3, ABI1, IDI1, BCL10, HKDC1, SF3A3, NEGR1, CYCS, DTL, FGF13, RIPK2, HMMR, RAD54L

Column: 41598_2020_77777_MOESM1_ESM.xlsx-Supplementary_Table_3-Unnamed_760
Caption: The 20**1**  Supplementary tables
Genes (38): GUCY1A1, FSTL1, SDC1, ITPK1, NUMA1, FGF13, DLG4, E2F7, DLG5, ID4, AKR1A1, RBL1, RAD54L, SLC25A28, GNAI3, CHEK1, CYCS, TYRO3, TMEM97, CHI3L1, PES1, NDUFB8, POLR1D, MRTO4, GOT1, SGMS1, SF3A3, IGFBP2, NCOA7, PCLAF, HK2, DBT, IDI1, BCL10, SHC3, BUB3, B4GALT2, POSTN

Column: 41598_2020_77777_MOESM1_ESM.xlsx-Supplementary_Table_3-Unnamed_761
Caption: The 20**1**  Supplementary tables
Genes (38): GOT1, TSPO, HDAC1, BCL10, RABEP1, FSTL1, BUB3, CAPZB, ARHGDIG, NDUFB8, RIT1, VASP, TYRO3, TP53, NUMA1, TMEM97, TGFB1, BCL2L2, BMP2, STAM, SNAP91, LCAT, CYCS, CLP1, PPP1R8, B4GALT2, GABBR1, SLC25A28, CDCA2, STEAP3, CDC6, RAD54L, DTL, ITPK1, SGMS1, ABI1, GNAI3, DLG4

Column: 41598_2020_77777_MOESM1_ESM.xlsx-Supplementary_Table_3-Unnamed_762
Caption: The 20**1**  Supplementary tables
Genes (48): PSENEN, GABRA3, SERBP1, TYMS, PCNA, PLAT, HDAC5, CLP1, TGFB1, BCL10, CYCS, NCSTN, LCAT, TLX1, L1CAM, EVI5, CDC6, H2AX, HKDC1, TSPO, SMOC1, CCR1, AURKA, RAD54L, DOCK9, NOTCH2, PPP1R8, ITPK1, YWHAB, CDKAL1, VASP, ATP6V1E1, GOT1, NFYC, COL3A1, RIPK2, DBT, ELOA, MOV10, BCL2L2, SLC25A28, NDUFB8, ATRX, PEF1, CDCA2, HS3ST1, DNAJC12, GCNT2

Column: 41598_2020_77777_MOESM1_ESM.xlsx-Supplementary_Table_3-Unnamed_763
Caption: The 20**1**  Supplementary tables
Genes (28): NCOA7, DBT, GABBR1, RICTOR, HR, MOV10, EPB41, KCNIP2, PPP1R8, ITPK1, CYCS, DLG5, PES1, IGFBP2, XRCC2, ATRX, ID4, ATP6V0A1, UBE2I, VASP, B4GALT2, FGF13, ABCD3, POLR1D, ABI1, MAPK8IP2, SHC3, E2F7

Column: 41598_2020_77777_MOESM1_ESM.xlsx-Supplementary_Table_3-Unnamed_764
Caption: The 20**1**  Supplementary tables
Genes (43): MAPK8IP2, YWHAB, SLC25A28, SMC4, NCOA7, GABBR1, MOV10, RAD54L, SPRY4, FSTL1, SERTAD3, E2F7, PES1, SMOC1, B4GALT2, PCLAF, ELOA, ID4, PLK1, GCNT2, NUMA1, HDAC1, GOT1, HK2, TRIB1, SF3A3, TP53, UBE2I, EZH1, H2AX, NEGR1, DST, VASP, GNAI3, ATP6V1E1, PLAT, LCAT, BMP2, DOCK9, ABCD3, EPB41, DLG5, CHI3L1

Column: 41598_2020_77777_MOESM1_ESM.xlsx-Supplementary_Table_3-Unnamed_765
Caption: The 20**1**  Supplementary tables
Genes (48): LCAT, SMC4, RAD54L, TSPO, ATP6V1H, PSMB2, NOTCH2, SF3A3, DOCK9, BIRC5, NCOA7, CAPZB, ABCD3, POLR1D, AURKA, ATP6V1E1, GOT1, SRXN1, BCL10, SGMS1, GABBR1, MRTO4, F2RL1, VASP, NDUFB8, NLGN2, DLG4, TUBGCP2, DBT, SERTAD3, TP53, TYMS, POSTN, ATRX, AURKB, RIT1, ID4, FSTL1, SMOC1, MDK, STAM, YWHAB, PEF1, HYCC2, FGF13, TMEM97, HS3ST1, HKDC1

Column: 41598_2020_77777_MOESM1_ESM.xlsx-Supplementary_Table_3-Unnamed_766
Caption: The 20**1**  Supplementary tables
Genes (33): LCAT, KIF3C, DBT, YWHAB, NCOA7, PSMB2, ITPK1, AURKA, NLGN2, ATRX, SMC4, HS3ST1, KIF5C, RRM2, MDK, ASPM, FSTL1, TMEM97, SF3A3, SERTAD3, PSENEN, L1CAM, XRCC2, PCNA, RAD54L, FGF13, DLG4, ABI1, DLG5, SHC3, TGFB1, RER1, GOT1

Column: 41598_2020_77777_MOESM1_ESM.xlsx-Supplementary_Table_3-Unnamed_767
Caption: The 20**1**  Supplementary tables
Genes (28): GNAI3, TYRO3, IGFBP2, DOCK9, NCSTN, XRCC2, DBT, SLC25A28, SMOC1, CCR1, TUBGCP2, TYMS, PCLAF, TMEM97, GABBR1, CAPZB, FGF13, EZH1, NEGR1, NUMA1, NDUFB8, BUB3, CYCS, BCL2L2, PSMB2, ATP6V1E1, RICTOR, CDCA2

Column: 41598_2020_77777_MOESM1_ESM.xlsx-Supplementary_Table_3-Unnamed_768
Caption: The 20**1**  Supplementary tables
Genes (43): PCLAF, EVI5, TYMS, L1CAM, ITPK1, LCAT, HDAC5, PABPC4, NEGR1, NCOA7, SERTAD3, DBT, E2F7, DST, TLX1, DOCK9, KCNIP2, EPB41, ID4, DLG5, TMEM97, ARHGDIG, HKDC1, CDCA2, RIPK2, CHI3L1, FSTL1, PPP1R8, YWHAB, MAPK9, POLQ, NOTCH2, GNAI3, WDR37, STAM, CDC6, GABBR1, DNAJC12, RICTOR, SRXN1, TLE3, RBL1, GOT1

Column: 41598_2020_77777_MOESM1_ESM.xlsx-Supplementary_Table_3-Unnamed_769
Caption: The 20**1**  Supplementary tables
Genes (53): DBT, E2F7, GNAI3, HK2, SERTAD3, CYCS, XRCC2, TMEM97, PCNA, KIF3C, POLQ, RIPK2, ITPK1, SLC25A28, NUMA1, WASF2, RBL1, SGMS1, NOTCH2, EPB41, DOP1A, HDAC5, UROS, PCLAF, EZH1, SMC4, AURKA, RICTOR, HS3ST1, BCL10, RAD54L, NEK2, BCL2L2, AKR1A1, DLG4, CCNE1, AAAS, CDKAL1, DOCK9, L1CAM, ARHGDIG, PSMB2, TLE3, NDUFB8, CAPZB, MDH1, TYRO3, NCSTN, MRTO4, DLG5, ETHE1, FSTL1, RER1

Column: 41598_2020_77777_MOESM1_ESM.xlsx-Supplementary_Table_3-Unnamed_770
Caption: The 20**1**  Supplementary tables
Genes (38): CAPZB, DTL, VASP, HS3ST1, STAM, SGMS1, ABI1, SERTAD3, GOT1, CHEK1, SF3A3, AURKA, TP53, BUB3, TLX1, E2F7, TMEM97, NLGN2, ABCD3, KCNIP2, SMC4, AKR1A1, UROS, NFYC, AAAS, GABBR1, GNAI3, YWHAB, CDCA2, DST, DLG4, HKDC1, CDC25C, ATRX, SPRY4, ELOA, PEF1, ATP6V1E1

Column: 41598_2020_77777_MOESM1_ESM.xlsx-Supplementary_Table_3-Unnamed_771
Caption: The 20**1**  Supplementary tables
Genes (28): F2RL1, NEGR1, ELOA, CDC6, KCNIP2, ATRX, RIPK2, GNAI3, TSPO, CDCA2, LCAT, TP53, NUMA1, SLC25A28, BCL2L2, B4GALT2, BUB3, TGFB1, POLR1D, PCLAF, CAPZB, CYBB, ARHGDIG, DOCK9, DLG5, ATP6V1E1, GOT1, HR

Column: 41598_2020_77777_MOESM1_ESM.xlsx-Supplementary_Table_3-Unnamed_772
Caption: The 20**1**  Supplementary tables
Genes (33): XRCC2, DST, TP53, ATP6V0A1, KIF5C, GNAI3, TYMS, SRXN1, RAD54L, TMEM97, CCR1, HKDC1, GOT1, WASF2, POLR1D, GABBR1, ATRX, TLE3, B4GALT2, SERTAD3, CDCA2, TUBB, UBE2I, PLAT, RICTOR, NUMA1, RER1, AAAS, SHC3, DLG4, SGMS1, PSMB2, KIF3C

Column: 41598_2020_77777_MOESM1_ESM.xlsx-Supplementary_Table_3-Unnamed_773
Caption: The 20**1**  Supplementary tables
Genes (38): CDKAL1, KCNIP2, RBL1, VASP, PES1, TLE3, STEAP3, ITPK1, POLQ, EZH1, PSMB2, ABCD3, RRM2, GABBR1, EVI5, GNAI3, PPP1R8, IGFBP2, ATRX, TGFB1, HKDC1, L1CAM, FGF13, CYCS, DNAJC12, TYMS, TMEM97, CYBB, RAD54L, CLP1, BCL2L2, NDUFB8, MDK, KIF3C, STAM, DOCK9, MTF2, HDAC1

Column: 41598_2020_77777_MOESM1_ESM.xlsx-Supplementary_Table_3-Unnamed_774
Caption: The 20**1**  Supplementary tables
Genes (28): SCP2, ID4, XRCC2, ITPK1, DLG5, FGF13, GCNT2, NUMA1, RICTOR, HKDC1, SMC4, ATRX, FSTL1, GOT1, STAM, UROS, SF3A3, NCOA7, SERTAD3, PPP1R8, CAPZB, PCNA, ABCD3, E2F7, KCNIP2, PEF1, MAPK8IP2, KIF3C

Column: 41598_2020_77777_MOESM1_ESM.xlsx-Supplementary_Table_3-Unnamed_775
Caption: The 20**1**  Supplementary tables
Genes (43): MOV10, HK2, RER1, PSMB2, IGFBP2, CCR1, RIPK2, B4GALT2, ATP6V1E1, DOCK9, SMC4, CAPZB, NLGN2, TUBGCP2, L1CAM, FGF13, NCOA7, SERTAD3, SMOC1, NOTCH2, DLG4, GCNT2, ID4, HDAC1, MDK, BCL2L2, AURKA, E2F7, SGMS1, KCNIP2, POSTN, POLR1D, SPRY4, DBT, RAD54L, SHC3, NUMA1, DTNB, PSENEN, SF3A3, PEF1, HKDC1, TGFB1

Column: 41598_2020_77777_MOESM1_ESM.xlsx-Supplementary_Table_3-Unnamed_776
Caption: The 20**1**  Supplementary tables
Genes (38): NCOA7, TP53, SHC3, TUBB, BCL2L2, HR, HS3ST1, DTL, GNAI3, ARHGDIG, BUB3, RBL1, RRM2, KCNIP2, EPB41, H2AX, ABI1, ABCD3, HDAC1, SF3A3, ETHE1, GABBR1, EVI5, HEY1, ITPK1, TPX2, TLE3, NCSTN, SGMS1, PCLAF, STEAP3, TMEM97, CDKAL1, DLG5, PPP1R8, SERTAD3, GOT1, DBT

Column: 41598_2020_77777_MOESM1_ESM.xlsx-Supplementary_Table_3-Unnamed_777
Caption: The 20**1**  Supplementary tables
Genes (53): CHI3L1, TUBGCP2, COL3A1, DTL, ATP6V1E1, NEGR1, HS3ST1, ITPK1, HKDC1, POSTN, XRCC2, PLK1, CCNE1, DAP, AKT2, PTPN6, F2RL1, CHEK1, WDR37, ID4, CAPZB, PES1, KCNIP2, HR, DST, TAF12, ATP6V0A1, ELOA, SF3A3, SHC3, KIF5C, SERTAD3, HDAC5, IGFBP2, RBL1, GCNT2, VASP, STAM, HYCC2, GUCY1A1, FSTL1, TYRO3, PSMB2, PLAT, ABI1, MTF2, EVI5, SGMS1, ATP6V1H, MAPK8IP2, TMEM97, GABBR1, HK2

Column: 41598_2020_77777_MOESM1_ESM.xlsx-Supplementary_Table_3-Unnamed_778
Caption: The 20**1**  Supplementary tables
Genes (68): SPRY4, RAD54L, SMC4, DST, ETHE1, HR, HS3ST1, TMEM97, HMMR, COL3A1, PLAT, E2F7, CCR1, PCLAF, XRCC2, WDR37, PES1, SGMS1, NDUFB8, WASF2, SF3A3, KCNN1, HK2, AKT2, PPP1R8, NLGN2, CAPZB, ELOA, CXCR4, TGFB1, FSTL1, AAAS, POLQ, TUBB, BCL10, TYRO3, MAPK8IP2, AURKB, F2RL1, EPB41, BMP2, CYBB, KCNIP2, ATP6V1H, CDCA2, CLP1, RABEP1, BUB3, MDK, RIT1, IGFBP2, MOV10, RICTOR, YWHAB, TSPO, TYMS, TP53, UROS, DOCK9, ATRX, DTNB, STAM, SLC25A28, HDAC1, VASP, KIF1B, HEY1, B4GALT2

Column: 41598_2020_77777_MOESM1_ESM.xlsx-Supplementary_Table_3-Unnamed_779
Caption: The 20**1**  Supplementary tables
Genes (48): SPRY4, NEGR1, CHEK1, BCL2L2, B4GALT2, ID4, GOT1, SHC3, PSMB2, SLC25A28, GNAI3, KIF5C, CYCS, OAT, DLG4, STAM, AKT2, NUMA1, NCOA7, NLGN2, KIF3C, AAAS, FOXM1, BMP2, TYMS, TMEM97, IGFBP2, SGMS1, DTL, FSTL1, SF3A3, POLR1D, ARHGDIG, CDKAL1, ABI1, CCR1, WASF2, EPB41, PES1, VASP, DLG5, NDUFB8, PLAT, SRXN1, ABCD3, RER1, KCNIP2, DBT

Column: 41598_2020_77777_MOESM1_ESM.xlsx-Supplementary_Table_3-Unnamed_780
Caption: The 20**1**  Supplementary tables
Genes (33): TP53, BCL2L2, CHI3L1, SLC25A28, ELOA, NOTCH2, FOXM1, DLG4, BUB3, CDCA2, YWHAB, GNAI3, SGMS1, ATP6V1E1, ITPK1, RRM2, CYBB, DOCK9, TGFB1, RER1, MDK, NEGR1, B4GALT2, SNAP91, BCL10, CLP1, TYRO3, PPP1R8, GABBR1, SRXN1, GOT1, DLG5, NUMA1

Column: 41598_2020_77777_MOESM1_ESM.xlsx-Supplementary_Table_3-Unnamed_781
Caption: The 20**1**  Supplementary tables
Genes (28): DLG4, SERTAD3, RICTOR, GABBR1, ATP6V1E1, CDCA2, CYBB, MRTO4, RAD54L, FSTL1, TLE3, AURKA, B4GALT2, TGFB1, HDAC5, ITPK1, VASP, HR, KCNIP2, RER1, PPP1R8, SGMS1, XRCC2, DBT, TMEM97, DOCK9, E2F7, CCR1

Column: 41598_2020_77777_MOESM1_ESM.xlsx-Supplementary_Table_3-Unnamed_782
Caption: The 20**1**  Supplementary tables
Genes (38): ATRX, LCAT, CDKAL1, SPRY4, HYCC2, HDAC1, B4GALT2, HR, EVI5, BUB3, CCR1, ELOA, TUBGCP2, CDCA2, SERTAD3, RIPK2, DBT, DST, WDR37, RICTOR, VASP, GABBR1, DOCK9, PCLAF, FGF13, CYCS, ABCD3, RAD54L, L1CAM, SGMS1, ID4, CHEK1, GNAI3, ITPK1, AURKA, FSTL1, NCOA7, SCP2

Column: 41598_2020_77777_MOESM1_ESM.xlsx-Supplementary_Table_3-Unnamed_783
Caption: The 20**1**  Supplementary tables
Genes (48): SHC3, NDUFB8, GNAI3, GABBR1, SCP2, BCL2L2, RAD54L, HDAC1, IDI1, RABEP1, ITPK1, CHI3L1, NOTCH2, E2F7, NCOA7, MAPK9, ATP6V0A1, HKDC1, SGMS1, TMEM97, CDKAL1, FSTL1, ETHE1, LCAT, F2RL1, PLAT, RRM2, WDR37, AAAS, STEAP3, RER1, RICTOR, FGF13, DOCK9, DLG5, DOP1A, KCNIP2, L1CAM, AURKB, SLC25A28, HEY1, TGFB1, SMC4, NEGR1, B4GALT2, ELOA, SERTAD3, PABPC4

Column: 41598_2020_77777_MOESM1_ESM.xlsx-Supplementary_Table_3-Unnamed_784
Caption: The 20**1**  Supplementary tables
Genes (48): KCNIP2, ARHGDIG, VASP, SMC4, AAAS, MTF2, RABEP1, BCL2L2, L1CAM, GABBR1, CAPZB, TLE3, NEGR1, IDI1, SMOC1, GTSE1, GOT1, PPP1R8, ELOA, SCP2, MAPK8IP2, HK2, WDR37, DBT, TMEM97, EVI5, AURKA, DTL, TYMS, POLQ, CDCA2, PSMB2, NUMA1, NCOA7, SLC25A28, CCR1, FOXM1, YWHAB, SPRY4, WASF2, CDKAL1, FGF13, ABI1, RER1, HMMR, PES1, RBP1, HS3ST1

Column: 41598_2020_77777_MOESM1_ESM.xlsx-Supplementary_Table_3-Unnamed_785
Caption: The 20**1**  Supplementary tables
Genes (58): MTF2, RER1, UROS, POSTN, DLG4, SDC1, B4GALT2, NLGN2, NFYC, TLE3, VASP, RIPK2, PSMB2, CYCS, RBL1, SHC3, NDUFB8, CAPZB, GABBR1, CCNB2, SERBP1, HR, NCSTN, NUMA1, MRTO4, TSPO, GOT1, XRCC2, HDAC1, SLC25A28, DLG5, NCOA7, SERTAD3, DBT, SMC4, HS3ST1, PPP1R8, ATRX, GNAI3, DTL, AURKA, GCNT2, HEY1, CCR1, ELOA, EVI5, EPB41, TYMS, RAD54L, ATP6V1H, LCAT, FGF13, DST, FSTL1, IGFBP2, MOV10, PCNA, TLX1

Column: 41598_2020_77777_MOESM1_ESM.xlsx-Supplementary_Table_3-Unnamed_786
Caption: The 20**1**  Supplementary tables
Genes (33): FGF13, CCR1, DST, TYMS, CYCS, MDK, YWHAB, NUMA1, ID4, STAM, PCLAF, TUBGCP2, IDI1, DLG4, AAAS, SMOC1, ATP6V1E1, ABI1, TMEM97, GOT1, HDAC1, RER1, TP53, MRTO4, BUB3, CDKAL1, WASF2, ELOA, SMC4, KCNIP2, DOCK9, MOV10, NLGN2

Column: 41598_2020_77777_MOESM1_ESM.xlsx-Supplementary_Table_3-Unnamed_787
Caption: The 20**1**  Supplementary tables
Genes (33): TSPO, PLAT, PCLAF, SMC4, SLC25A28, DBT, HEY1, ATP6V1E1, MRTO4, SHC3, NUMA1, NLGN2, ATRX, ABCD3, ABI1, POLQ, SRXN1, KCNIP2, TP53, ETHE1, SERTAD3, KIF3C, DLG5, CHEK1, TYMS, CYBB, NCOA7, LCAT, TMEM97, B4GALT2, L1CAM, STAM, DTNB

Column: 41598_2020_77777_MOESM1_ESM.xlsx-Supplementary_Table_3-Unnamed_788
Caption: The 20**1**  Supplementary tables
Genes (43): MAPK9, FSTL1, MOV10, KIF3C, RBL1, ELOA, RIPK2, ABCD3, PSENEN, GNAI3, RAD54L, DLG5, IDI1, TGFB1, AKR1A1, CHEK1, ABI1, TYRO3, E2F7, NOTCH2, PES1, IGFBP2, CYCS, TUBB, TMEM97, TP53, RICTOR, CCR1, HEY1, AAAS, WDR37, SGMS1, GABBR1, SRXN1, NDUFB8, SERTAD3, L1CAM, RRM2, CCNE1, NCOA7, ATP6V1E1, ITPK1, DBT
